Paper: PMC11384551 (part 3 of 7)
Gene lists read by software from the paper's tables and supplementary files (Rummagene). Names were converted to human gene symbols, whatever the organism studied; row order is not kept.

Column: NIHMS2017679-supplement-17.xlsx-ILCs-Table_S5_Differentially_expressed_genes_between_fetal_and_postnatal_samples_in_ILCs
Genes (1717): COPS8, ZNF91, SLC6A6, ADSL, FYN, PMVK, CCL22, CD74, ERCC6, PDIA4, ATP9B, RPAP2, TNFSF14, CCR5, DYNC2I1, IL2, PHF10, STAG1, TMEM140, HSD17B12, UBAC1, DBF4, FRYL, HBB, SP3, ASH1L, STAMBPL1, ALDOC, IMMP1L, S1PR4, TRAPPC8, TLE1, GATAD1, CEP192, SCAF11, CNOT1, ST3GAL1, LRP12, PLCL2, ARHGAP21, DRG1, TP53INP1, GLRX2, PEX26, CUTA, HBG2, NCF1, LRRC37B, RHOC, SMC5, SCRN1, SECISBP2L, MAP4K5, IMPA1, TAOK1, PTCH2, MYB, NSMAF, SPARC, CLEC12A, CRNKL1, TARS3, LRCH3, AP1S2, PSMB10, AKNA, CNPY3, GSTM4, EPB41L2, DUSP1, HPN, NFATC2IP, LRRC25, NPLOC4, LARP1, MLST8, LARP4, CHPT1, TSPAN15, TMEM160, ELK4, USP12, CAMK1, PAXBP1, KATNA1, AFTPH, SCPEP1, BAZ2A, ZNFX1, ARL5A, BEX3, IMPDH2, KLF2, TAGAP, MYBL1, HNRNPA0, ATF7IP, XPC, GNL3L, CD8A, CHST2, USP25, DNAJB1, SPRY1, RASAL3, NUP210, CDK5R1, WNK1, PHGDH, SVIL, CDK2AP1, AGFG1, NR4A1, MBD2, SLAIN2, NAPA, TMEM238, DDI2, CXCL14, ZNF407, EIF4G3, UTRN, H2BC21, NSD2, APOC3, CHI3L2, EFHD2, CRADD, TSR3, CLDND1, RNF38, ZC3H7A, TYMP, LYST, HSP90AA1, TIPARP, ATAD2, SMIM20, TRPM7, GIMAP7, RBL2, RFX7, SPPL2A, TIAM1, IQCB1, UQCRC1, LEMD3, CRACR2A, APOA4, SMG6, TUBGCP2, HSPA6, ABI3, CERK, CYB5R4, ARHGAP25, TRIM41, SP1, NDFIP2, NDUFV1, NDN, POLD4, MAN1C1, GPR171, LAPTM4B, ZNF385C, SCML4, HELLS, PITPNA, CD164, ARHGAP35, NRROS, RNF169, STIM2, TXN, TNFSF11, HSF1, PSMB9, FBXO9, PPP1R7, TMPRSS3, EZH1, MIEF1, HDAC2, DPP7, NFKBIZ, DICER1, CLEC11A, CLTC, KAT6B, SNRPC, TANK, MED13L, CAMK4, ICOS, TMED8, RDX, NR2C1, FARP2, ZBTB38, PRDX4, BLVRA, TPST2, TCF7, ZSWIM7, HLA-DRA, IDH2, NELFB, ZNF581, ZBTB1, P2RY10, ASXL2, MBTPS1, TRIOBP, AGPAT3, UBL7, POU2F1, SYNE2, SYNE1, MIER1, NUDT9, ZBTB24, SHISA5, BTAF1, HEXB, DNPH1, KMT2C, CSPP1, RBM5, ICAM1, SORL1, CD96, ARG2, PTPN6, NCAM1, DUSP6, PSPC1, PCM1, LDHA, IL4R, ANKRD28, SOAT1, BIRC6, CEBPZOS, RASGRP1, SH3PXD2A, ZBTB44, CTSZ, E2F3, BDP1, MAP4, DUSP10, CPNE7, CCDC6, FLT3LG, KLHL2, CYCS, SND1, HERC1, PTPRC, EMD, DAPK2, IRF3, HERC5, MT2A, SLC25A33, EP300, ATOH8, SIN3A, P2RY14, SUMO4, HELZ, IKZF2, ATMIN, RAB8B, GCC2, PHTF2, RAB21, VPS13C, SH3BP1, ARID2, AKAP13, CIDEB, TGIF1, HSPD1, CDK6, ANKRD11, IDH1, PIK3AP1, KRT19, ALDOA, RC3H2, ZNF331, PLAAT4, ZFX, H2AC6, ZNF451, ANKIB1, NCK2, SLC35E3, YPEL3, SYTL1, PRMT9, GPATCH2L, ANXA2, TTL, ENDOG, KAT6A, ICAM3, SACS, ZNRF1, PPP1R9A, EGLN3, NFE2L1, NCF4, ZNF652, CDKN2A, AIDA, VPS13A, NAP1L4, SATB1, ALOX5AP, SLF2, ITGB7, JAK1, FKBP5, DDHD1, PRDM1, RETREG3, LYSMD2, RUFY3, NPC1, DCN, ISG20, ZFC3H1, EIF3L, DHCR7, GIGYF2, SRPX, RXYLT1, TGM2, CCDC28B, BOD1L1, ME1, MED13, LYSMD3, CERS6, RFLNB, PAPSS1, RUVBL2, IPO8, GALNT10, BMF, TTF2, LMBR1L, RPIA, MOB1A, PHF3, DDX17, H4C5, SMIM30, APBB1IP, IFITM3, DNAJC21, DUT, PEX1, GNPTAB, BLM, GGT1, SIK3, PRPF19, IRF2BP2, KDM2A, SUGP2, MPRIP, CDC42EP3, TAF1B, CSF1, CDR2, ARHGAP5, ZNF518B, TMEM43, LNPEP, KAT8, NCOA1, LYRM4, TEX30, GLB1, GRAMD2B, ABCA1, MAP3K2, UBXN7, SLC16A3, MTURN, CD48, DENND2D, CLIC3, ISOC1, MAP1LC3A, FEM1B, CXCR6, MBOAT2, TRIM22, TOPBP1, MAP2K6, ENTPD4, EXOSC5, PURA, DESI2, MGAT4B, PTPN11, ADAM17, PDE4DIP, UNKL, TRIM56, STK11, SLC16A7, EDEM1, ATP6V0A2, RBM14, SNRPD2, HECTD4, FLNB, ELOVL6, SRGAP2, BPTF, ENPP1, SDHC, CPSF2, GLCCI1, PPFIBP1, TCEAL8, IL18RAP, PIGC, DHRS3, TTC39C, STK10, IL10RA, SUCLG2, CDK17, PYHIN1, NTAN1, SHMT2, MAP3K13, GOLGB1, ZNF518A, PSME4, MAPK9, SSBP2, TOP2B, ATP5PB, UNG, GZMB, ATF1, PUS7L, NFE2L3, IGFBP4, HOOK1, FBXO11, KDM6A, PGGHG, AGTPBP1, UPP1, NKTR, ZNF708, LAG3, RAPGEF1, IER2, FBXW7, COL3A1, RAB11B, TPP1, IRAG2, CALCOCO1, MAN1A2, MTFP1, BICD2, SMAP2, EPC2, CLIP4, S100A10, NIN, CNPY2, OXNAD1, ZBTB40, SHOC2, PCBP2, PPIF, GLO1, GALNT1, ELAVL1, LIMS1, SNRNP35, MARF1, IFRD1, ZKSCAN1, WDR7, CNOT6, DDX3Y, BRWD3, ZBTB20, HOXB4, USP24, RIOK3, ZNF33A, PRKCQ, SEC13, H2AC20, ZFP90, BCAS1, ANGEL2, TNRC6C, GIMAP5, METTL21A, BTBD7, GFER, GOLGA8B, HMOX1, TIMM50, CHKA, EMSY, SNX3, RAC2, HMGA1, TMF1, ZYX, BCAS3, ARHGAP15, SMAD7, SMCO4, HAUS3, RC3H1, STN1, ZNF507, MYH9, ATL3, MGAT4A, SOS1, AMZ2, TXLNA, H2BC15, SNX25, SERPINB9, DUSP16, SPTAN1, GOLGA3, MAP3K1, SPTBN1, PIBF1, YLPM1, KLF13, ZMYM2, IGF2R, ZMYM4, SELENOP, POLR2E, PELO, FES, RNF34, PPIL2, CCDC92, RNF138, TIMP1, AP1G1, WARS1, AHCY, LAT, ESD, NMUR1, MAP2K1, HOXB3, PARP15, FBL, ID2, LTA, HADH, EIF4E, BATF, OTULIN, GTF2I, TBC1D10C, TLE3, CDV3, RGL4, SLC37A1, RRP36, CD2, PARP4, ESCO1, GPI, EPS8, SLC40A1, CTSS, MAN2A2, IL2RA, ITPR2, FHIT, DRAM2, CREBZF, GDI2, CEP350, GNAI2, NUDT21, RBM48, CD84, POU2F2, CENPV, FLNA, TRIM7, RHOF, ARRDC1, OSBPL8, BCLAF3, WWC3, KLF9, DOK4, RELL1, AGO4, RPGR, NR4A2, ZMYM6, UBL3, NMRK1, PSEN1, PPP4R3A, MAFG, GTF2H2, PMM2, TCP11L2, USP34, ADAM12, EEF2, MAVS, SYNGR1, SLC4A7, RNF216, PKN2, GLUL, JAG1, POLR2B, NUP214, PHACTR2, GBP2, NME4, CUL3, ATR, TBC1D2B, USP7, BICRAL, APAF1, KCTD7, IL4I1, DENND4A, DOCK11, GRN, ATP7A, GPS1, PPP1R35, MYO9B, DDX39B, LMO4, NFU1, PRR5L, EIF4A2, ARFGEF1, MAP7D1, LCORL, CCDC186, SYTL2, CENPC, STARD10, CRY1, FBXW11, SDHAF3, CEP152, SOCS3, TUT7, NECTIN2, IER5, TMEM107, MAP3K3, WDR82, CENPM, GBP5, FOS, DPF3, ETV6, DUS1L, COMTD1, CENATAC, UHRF2, CTLA4, POLD3, INPP4A, METTL14, EXOC1, FOXO1, PIP4K2A, CDC40, VPS13B, PURB, PRKAA1, APPL2, SPAST, RGS9, N4BP2, SIPA1L1, COL1A1, JARID2, AK2, TRAPPC2L, CDYL, BRI3, STX11, PGM1, MYLIP, CCDC117, HSPA2, SPAG1, MACC1, CBL, CCDC82, NCR3, HUNK, CISD2, CELF2, UBR5, ATXN7, DMAC1, CAST, RNF8, POM121, NR1D1, ATP2B4, STK38, CALHM6, TRIP12, HSPB1, PAICS, SAP30, ADD3, CXCR4, WDR73, RGS1, PHACTR4, HTATIP2, SIGLEC7, CMTR1, KLHL5, CFLAR, ARID1B, TPR, NDUFB6, IST1, PGAP6, PIK3C3, WDR18, RBM12B, LGALS3, STAG2, RMI2, SBNO2, HMGCR, CALM2, ANKRD6, PLEKHM1, KRT81, TANC2, HCST, N4BP1, CD3E, USP9X, B4GALT5, DSE, ZBED4, CASP8, DDAH2, PIK3CG, NPAT, IKZF1, CLEC2B, RNF130, HIVEP1, SPATA13, CST3, MYCBP2, TMC8, PTP4A2, TXNDC17, SNRPA, CXCL8, DEGS1, ITGA1, PLAG1, GIMAP6, TOR1A, SLC38A2, CRELD2, NEK1, TAF1, SMAD5, SMARCD1, MACROH2A1, HBS1L, ZNF638, MAML1, AKAP11, SSH1, PGK1, MYO9A, GBP4, MIB1, CNPY4, CCT8, BLOC1S1, PGD, CHD3, SUPT6H, ICAM2, CLINT1, STON1, PHC3, STX2, ECPAS, WDR26, SCART1, FOXN2, RAP2A, TAP2, MYC, RGS2, EIPR1, GZMA, MBNL2, DNAJC10, OAT, UBN2, NXT1, RAPGEF2, CD101, CCP110, CSNK1G3, PSENEN, POLD2, GRK5, UBR4, PRNP, DHX16, SMG7, CCPG1, AGO1, DCXR, LENG8, SLC25A40, HECA, TBXAS1, GK, EIF1AY, SMURF2, STAP1, BBC3, SLFN12L, LDB1, B4GALNT1, VCPIP1, P2RX4, MTM1, GOLGA4, RARA, TAB2, MPHOSPH9, PKM, PPP6R1, LAYN, CCR9, CAPN12, KDM7A, MDK, HNRNPUL2, ATAD5, TUT4, EMB, HMCES, BTN2A1, PCNA, PRKACB, USP8, MSRB2, GSDMD, IL1B, PRRC2B, HIPK2, CHMP1B, LAPTM4A, ADGRG3, ERAP2, SPATA33, CEP44, SELENOF, TRIM73, IFT25, FURIN, DOCK8, SERPINH1, PPP2R1A, ZNF106, CCSER2, SLFN5, BLTP3B, IQGAP1, COL1A2, LY9, TTC33, KLRC1, MKLN1, MAF, HDLBP, MNAT1, ENTPD1, SOCS4, SLC25A46, ARRDC2, SOS2, LATS1, MIA3, RNF213, AQP3, ARHGAP45, CSRNP1, TRANK1, TST, DUSP4, MVP, GFPT2, PLEC, EVA1B, SLC25A39, FMR1, NFXL1, SPINT2, EIF3E, ODF2L, OXA1L, SETX, SLC20A1, TNFRSF18, GNLY, DNM1L, PSMF1, OGA, UBE2Z, LIF, CNIH1, SCYL2, SOD1, AIF1, HAVCR2, TOX2, ABAT, GSN, AK9, PDCD4, JAKMIP2, KMT2B, STRN, TRIM33, TCF25, MYSM1, IFI44, CCDC57, PIK3CA, DYRK1A, CLPTM1, ADAM19, JUNB, MIGA1, CSGALNACT2, CNBP, CCT4, MON1B, WDR74, VEZF1, PCNX4, PNMA1, ZNF655, GPX7, TRAK2, RAB11FIP1, NCAPD3, TRIM38, CLIC5, ACIN1, CHD4, HEATR1, SMARCD2, NUP153, GYG1, RNF167, LPIN2, MT1X, WRN, JOSD2, KANSL3, CDC27, NPHP3, YTHDC2, PLCG2, ZNHIT6, MDM2, XPNPEP1, HECTD1, SZT2, PRKDC, TMEM131, STK17B, TTR, ITGAV, IL16, ZEB2, ASCC3, EFCAB14, ADSS2, LBR, HIBADH, RAB33A, DMXL1, ANXA1, HLA-DPB1, RNF168, IRF7, RPA1, MLXIP, LPIN1, RAD9A, SELENOH, ARL3, CRCP, MARCKSL1, BLK, BSG, KLF10, JAK2, SYPL1, ORMDL1, KDM3A, RALGDS, DDX42, FARP1, CFAP97, PRH1, ERCC6L2, YWHAQ, OTULINL, TULP4, GCN1, GPR35, PCYT1A, KDM5A, MGST3, DOCK10, NFKBIA, SAMSN1, KRIT1, CSNK1G2, HTT, TPP2, SAP30L, MOCS2, CHD8, ANKRD12, RNF115, ERG28, DUSP23, CEP170, SCD5, GOLM2, A1BG, KBTBD2, HNRNPC, ZFP91, TMEM245, ATE1, PPM1L, SLC12A6, SOD2, RMP64, APBB1, PTMS, SQSTM1, GYPC, ACOT8, CD2BP2, SRGAP3, PRP4K, MAP3K8, DGKE, SAMD9, RRM2B, TBC1D15, DMTF1, RCAN3, ESRRA, PAK3, IFT80, GTF2IRD2, ANKRD13A, PAFAH1B1, FOXP1, ENOPH1, STAM, ZDHHC5, ATXN1, HOXB2, ABCB1, PPIL3, ADAMDEC1, EMID1, PBXIP1, HSPE1, TNF, GAB3, CDK5RAP2, SNX20, SLC2A3, BMPR2, GEMIN7, TCP1, LRRC8D, ZEB1, PTP4A1, GPR55, RFFL, CBLB, HMGXB3, CREBBP, THEMIS, HEATR5B, RHBDF2, PRDM2, ROCK2, AUTS2, IPCEF1, RABGAP1L, CCNH, TCF20, GRAP2, LST1, SEL1L, PRR14L, WAC, ROGDI, GON4L, SMCHD1, RBP2, PPIP5K2, COQ8A, HSPA1A, ANKFY1, LUC7L3, BROX, ANXA6, GSTO1, ZDHHC21, ZFYVE16, STRAP, MCPH1, TCAF2, CBLL1, NCKAP1L, GPATCH2, ANKRD36C, BCL7C, THAP12, SLC2A4RG, H2AJ, GTF2A1, DNAJB9, HOPX, SLCO3A1, ATG2B, ZNF37A, HIPK1, PIK3C2A, NSD1, IGF2BP2, TRA2B, UBE2Q2, UBN1, PABPN1, DHX32, ELK3, RANBP9, DOCK9, SLFN13, TNIP2, SFT2D2, GSTM2, NF1, GOT2, IFI27L2, SMAD4, CDK13, ST8SIA4, THOC6, LTB, OPTN, ARAP2, TBK1, MECP2, BAMBI, BICDL1, IL17RE, ATP5F1A, CCL3L1, RBM33, DST, CISH, SHPRH, MLLT6, GAMT, LTBP3, AGO2, SOX4, RBM41, PPP6R2, EPG5, EHD1, SENP1, XRN1, ETS1, IGFBP7, GOLGA8A, NIPBL, CMSS1, MED23, DGLUCY, TSPAN14, CNTRL, UNC13D, NOL4L, CDC37L1, CLEC2D, PTGDR, CD248, DYNC1LI2, R3HDM2, ANKRD36, RAB37, TRAPPC10, BMAL1, PGPEP1, GPS2, WASHC3, DCTD, EHBP1L1, AUP1, CEBPD, SUPT16H, ATXN7L3B, UVSSA, GIMAP1, ADNP, NSD3, S100A6, TMBIM4, HEBP2, IFNGR2, LYRM2, CAPG, DNASE1, VSIR, MCUB, MPHOSPH6, SLC38A1, STAT1, DNAJB4, PEX16, ACTR2, ARHGAP18, ITGAE, POLR2J3, OTUD5, PYCARD, MBNL1, NAPRT, RAB9A, CD226, RHOB, MIF, APOA1, LITAF, IKZF3, QTRT1, SUZ12, AP3M2, SLA2, BOLA2B, THEM6, NFATC1, LDHB, PCGF5, KIT, RETREG1, ISYNA1, CDK12, GRK2, PCMTD2, MYO1F, ARHGAP4, ATP1B3, NT5C, CUL4B, ABCA5, ITGA4, PRAM1, RNASEK, TNFSF13B, N4BP2L2, BRD8, SLC35D2, MEF2A, CYTH1, NDUFA7, ZDHHC14, GADD45B, GIMAP8, RORA, MATN2, EMC9, USP3, BHLHE40, MIS18BP1, KEAP1, P2RX5, TAF10, ZNF148, FLOT1, AHSA1, MXD4, RIPOR2, RAB32, RNF19A, MGST2, RAB7A, TCAF1, ZNRF2, XBP1, MATK, BCL2L11, RBM26, CXorf38, ZNF267, NENF, RASD1, SLC1A4, PITPNC1, SAMD4B, CKAP2, MCF2L2, SPINK2, STMN1, CD69, MORC3, R3HDM1, TMEM63A, EIF4E3, IDS, SENP6, ZZEF1, GPRIN3, USP33, ARPC1A, ACBD3, PDE3B, UGGT1, AKR1B1, AP3B1, TSC1, INO80D, UBE2D3, BRWD1, SPEN, MYO5A, USF3, NSF, COPRS, HIPK3, KMT2A, CHML, REPIN1, DNAJB14, TEFM, SSH2, AHCTF1, STYX, PARP8, HMGN2, METTL4, NRIP1, POLR2G, TPMT, CNOT4, NINJ1, ACTG2, GATAD2A, RIPK1, EP400, ERGIC3, CDC26, ELP5, TYMS, RASSF8, JUND, ARHGEF6, RALGAPA2, ERBIN, MGAT5, UBE2L6, PQBP1, AAK1, BIN2, CSNK2A2, STAT5B, CXCR5, MXI1, PCNX2, MORF4L2, DENND6B, COMMD10, SFT2D1, AGR2, CHCHD3, KCMF1, DNAJC4, LRBA, AKAP12, SERPINB1, SLC36A4, DYNC1H1, TMEM106C, ANKRD39, UBR2, MSL3, FOSB, HEBP1, CPNE3, RGS14, TRADD, TMEM50A, CREBRF, CPD, CCNL2, UBE2H, ATRX, S100A11, PPP2R5C, SMG1, POM121C, CAB39, PARP14, MACF1, TUBB, PCMTD1, NHERF1, PTOV1, YPEL2, ZMYND8, ARHGAP10, SETD1B, SETD7, EPB41, WDR59, RABGGTB, APC, FASN, FUOM, SKI, SNRNP200, MMAB, BACH2, DCAF11, REXO2, MYL6B, DUSP2, MBOAT1, NFYC, PICALM, BCOR, YBX3, NUMA1, KRT7, SOCS1, TRIM52, UNC119, TNRC6B, RAB27A, ZNF281, CHCHD1, CARD8, EPCAM, MON2, PDS5A, EIF3A, ZNF800, HSPA1B, LDB2, ATP11B, NLRC3, SLC7A8, ASAP1, WDR11, DYRK1B, TM9SF3, ICE1, RNF19B, NFAT5, BCL11B, SMIM3, NPM3, RB1CC1, PPFIA1, TFRC, SIRT7, ITGAL, UPF2, ZBTB4, ELOF1, NBPF19, CTSH, COPA, SNX9, CCNG2, RALB, ARHGEF12, SLC25A53, FYCO1, ZDBF2, WHRN, VIRMA, ORAI1, GBP3, STAT2, KRT86, BANF1, CLIP1, TMPO, WDR45, UBE2V1, QKI, PLD3, MSL2, EYS, OPA1, NMT1, NREP, TSPAN4, URI1, HLA-F, PPA2, TKT, GPR34, MEST, PHRF1, MFSD6, ZNF264, MGAT1, ATP13A3, INO80, PLCXD2, PJA2, BTN3A2, IL26, RBM27, EPAS1, UEVLD, NCOA3, JUN, EXOC3, ADTRP, GIGYF1, CRYZ, CIB1, RNF144A, DDIT4, TRIM23, PTBP3, XPO6, CCDC25, NCOA6, PLAC8, PCNX1, POGLUT2, VAMP5, SCN1B, CD244, SOCS2, ZFP36, LGALS8, P4HA1, IRF2BPL, SAMD9L, LRRC58, ALG3, RAB29, PUM1, MAPKAPK3, BARD1, TNRC6A, PTPN22, PLEKHO1, TACC1, ZRANB1, HSPH1, BACH1, CNOT6L, PLPP1, ARHGEF2, ZDHHC20, FAS, CCL25, HIP1R, SEC22C, DEAF1, TMEM14B, SLC5A3, BECN1, IL23R, SAXO6, ZNF688, DLL1, ANKRD37, IGFBP2, CDC42SE2, HDHD5, ASB2, TMED3, DEF8, ABHD17A, NUDT2, FAR1, BRD1, SETD2, SEC16A, SLFN12, HPGD, WIPF1, ZDHHC17, PRKD3, PPP1R14B, NDUFB8, ULK1, DOK7, NPIPB5, KDM3B, GABARAP, VEGFB, RORC, SPG11, SPAG9, RABAC1, RASSF1, GLIPR1, RPF2, AKT1, EGR1, PPP1R16B, PCNT, PASK, VPS13D, ARF5, HAUS6, PRKAB1, TMEM216, FOXJ3, NOP58, PTPRCAP, KRAS, MTERF4, AFF3, TTC5, ZC3HAV1, TET2, WASHC4, SAMD12, OSBPL11, KANSL1, MXRA7, SGMS1, MRE11, COX16, NDRG1, REC8, TNKS2, RHOQ, MAP3K5, SLC35B3, EVI2B, PSAP, MAST4, ZFHX3, FBXO32, MAP3K4, OTUD4, NCOA2, IFITM1, TRAF3, TENT5A, TBL1XR1, RAB3GAP2, PHF21A, TCEAL4, STX12, OSBP, ZBTB7A, RIF1, RNF139, TRIM14

Column: NIHMS2017679-supplement-17.xlsx-Endothelial_cells-Table_S5_Differentially_expressed_genes_between_fetal_and_postnatal_samples_in_endothelial_cells
Genes (551): YEATS2, RGS12, ST3GAL6, COL13A1, HRCT1, PIM3, PRND, INMT, SP6, CPLX1, IFITM1, SLC12A5, ABHD17A, ADRB2, ZNF853, HLA-DRB5, ITPR1, GFOD1, CDC42EP3, PRTG, VCAM1, HMCN2, NNMT, PLXND1, MGAT5B, EPHA4, SBNO2, SLC8A1, LRMDA, EBF1, GRIA2, CALHM2, SCGB3A1, SPINK5, TTC9, SERPINH1, MAP3K6, RGS19, ADM, NEURL1B, COL4A2, MTSS1, ZBTB20, GIPC3, KDR, F8, KRABD5, RNF141, MMP15, CDC42EP1, KLK10, COTL1, TPO, SLC45A3, KCNJ2, SPAAR, PDE6G, PRR5L, FAM13C, ZBTB16, VASH1, ACACB, ATP8A1, SPART, MYEF2, CEP135, MGP, TTYH3, RABEP2, NUAK1, SLC27A3, REPS2, TMEM132A, MADCAM1, FKBP9, IL15RA, PLEKHA1, THSD7B, TBKBP1, TCF3, YBX3, TMOD1, COL4A1, CHD7, EGLN3, PCSK6, SLC16A1, SULT1C4, SCN4A, CA4, NKD2, SMAD6, PROCR, TNFRSF19, CPE, CLU, RGCC, CD40, LTC4S, FN1, IQCK, GMFG, PLAC9, IL32, TSPAN18, PPP1R3G, FABP4, PALM2AKAP2, KLF9, TM6SF1, CFAP20, GLCE, STRIP2, CADPS2, BAALC, CD109, SLPI, MYO1B, FAM78A, PLA1A, TXNIP, CMTM7, LRRC8B, CPXM2, BTBD3, EPB41L4A, ARHGDIB, PLEKHA8, KIF17, NTN4, ALPK3, ASRGL1, NECAP2, IRAK3, SIRPA, ARHGEF15, PLXDC2, VWF, RNF215, C1QTNF1, PLCB4, SEMA3G, RGL1, ARHGAP18, CRMP1, SLCO4A1, MAMLD1, ARID5A, C7, FOSL2, SEMA3F, ACSM2A, SPRY4, CEACAM21, EPOR, ESAM, ANKRD29, FSCN1, PLVAP, GPIHBP1, FGL2, SHROOM2, PCDH12, DLGAP1, NFIX, MYC, BST2, LEPR, FAM3D, SELP, LYST, EVA1A, EFEMP1, CCDC3, PLCXD3, HYAL1, DYNLT5, EML1, SULF1, PXDN, RASSF2, SLC39A10, SLC26A6, DGKZ, CSRP2, UBTD1, EFR3B, PIK3R3, FCRLB, KCTD12, NAV3, S100A16, ASB9, NRP2, MYOF, LPL, S100P, FOSL1, DYSF, TM4SF18, FBLN2, GJA4, CHSY1, GAS6, OLFM1, UACA, PKN3, CD300LG, MET, FRY, LYVE1, TBC1D4, STEAP1B, RALA, DDX3Y, CD200, DCHS1, MARCKSL1, ENDOD1, NT5E, SRGN, BTNL9, HIC1, GAB3, RNF152, BCL6B, CORT, KCNK6, DOK4, ABLIM3, FAM107A, TBC1D8, GGA1, LXN, IRAK2, JPH1, JUP, TSPAN11, KCNQ1, FYN, TCIM, PRCP, CD36, ENPP2, CTHRC1, CSF2, TRAF3IP2, GPM6A, SNTG2, DDX60, SCNN1B, ATG4A, PLEKHG5, RASA4, KLHL4, FAM171B, PPP2R2A, CCDC88C, LGALS7B, LCN6, TMTC1, HDAC7, INKA1, CYB5D2, IFIT1, NIPSNAP3B, TPD52L1, PTGIS, BAHCC1, RBP5, CMTM3, GUCY1B1, CETP, TPBG, HSPA12B, GGT5, GNG7, RPH3AL, PRX, GUCY1A1, LOX, LRRC4, SAMD10, STON1, FDPS, MMP16, TSPAN15, NTN1, ADORA2A, ZNF697, EXOC3L1, SRGAP2B, PTGS1, PKHD1L1, CHST7, LDLRAP1, CCN2, CD276, CX3CL1, BID, ATOH8, PIK3R6, PGAP4, RELL1, PDGFB, RAMP3, CDH8, PRELP, DAGLB, CDH23, DEAF1, FABP5, NR5A2, EFNA1, ABI3BP, TACSTD2, ADGRL2, ZNF385A, CYP1B1, THSD1, KRT7, FGF2, EPHB1, TIE1, CASTOR1, CABP1, FLRT2, COL15A1, IL6, WIPI1, TNK2, CCL23, IL18R1, PDLIM3, PDLIM1, SCHIP1, FOXC1, COL9A3, SELENOM, SSUH2, MCTP1, OLFML2A, ARHGAP28, HECW2, SMAGP, EBF3, ZNF710, N4BP3, ELAVL2, KIT, SLCO2A1, ETV5, YPEL1, GPR143, POSTN, NID2, ZNF436, HMCN1, GNAL, CSRNP1, PTPRN2, KATNAL2, SRPX, COL8A1, DKK3, SOX7, CD59, AHNAK2, CNMD, ABCG2, LTBP1, RAB3C, DNMT3B, MMRN1, HES5, CMKLR2, GPR137C, FAM171A2, RILPL2, TARBP1, MRTFB, FILIP1L, RFLNB, IFI44L, BMP6, GLT8D2, DISC1, A4GALT, PLK2, S1PR1, TMEM88, FGF18, RPP40, STX11, IL18BP, ADAMTS4, NUDT14, SYNPO, KITLG, EGLN1, PCDH17, PPP1R13L, LRRC2, MYO6, STRA6, SYNE2, TBXA2R, ATP8B3, HIPK3, ALDH1A2, SPARCL1, EVA1C, NOX4, MPZL2, NDRG4, DEGS1, ID1, RNF144A, RAMP2, KIF26A, DTL, RALGAPA2, CPNE2, FAP, TMEM65, TNFRSF10A, CD34, EVI5L, BCL3, MAFK, CDH5, RASGRF2, HOMER3, ADGRG3, CFH, PPM1F, FRMD4A, CSF3, CRIPTO, TNFRSF11B, CORO2B, GABRD, CEBPD, PLSCR4, UNC5B, PIK3CG, MAFB, TLL1, SPSB1, TCF15, BICD1, PLPP1, SWAP70, LIMD1, STIM2, STXBP6, FAM124B, TSPAN13, RPGR, APLNR, BMF, ULBP2, EPHX4, PDGFD, THBD, IGFBP2, MYO10, FCER1G, ADAMTS1, LTB4R, SRGAP2, FIGNL2, TNXB, CHRM3, HRH1, ANKRD37, PRAG1, MPP1, RCAN2, HOXD1, INHBB, CCND1, AFAP1L1, ANXA2R, RYR3, SRD5A3, SH3TC1, TP53I11, RSU1, GALNT15, LPAR6, GDPD5, PRRG3, ADAMTSL1, AKR1C1, DIPK1B, RGS3, CIMAP1B, MAP1B, ZNF385D, FGD4, EPB41L3, PLXNA2, SSH2, IL33R, NRP1, PREX1, NRROS, FAM20A, SOD2, CXCL2, RASGRP3, APLN, LRFN4, OSMR, PLCL1, CYP26B1, ARHGAP25, CLDN14, CAVIN3, ITPKC, UBASH3B, MAP4K2, ANGPTL4, CECR2, JAM3, SCAMP5, SYCP2L, STAB2, LRCOL1, ARSG, CYP46A1, MYCN, CBX2, ACKR1, CBFA2T3, BMX, AGRN, CHRDL1, LAMC1, GIT2, PTP4A3, CD9, RARG, IFI27, HEY2, SRGAP2C, TMEM273, CTNNBIP1, BBC3, SCN1B
